Paper: PMC10767094
Gene lists read by software from the paper's tables and supplementary files (Rummagene). Names were converted to human gene symbols, whatever the organism studied; row order is not kept.

Column: 41598_2023_Article_50605.nxml--Name
Caption: (Fig. 10) and the basic information of the docking results is displayed in Table **3**  Information on the docking results of the significant moleculesCCND1GAPDHEGFRCXCR4CDKN2ABIRC5BCL2IL2MYCPTK2B
Genes (34): PTK2B, STAT3, CDKN1A, IL10, RAC1, TGFB1, CCND1, AKT1, MAPK1, IL2, JUN, TNF, FAS, BCL2, RELA, CXCR4, IGFBP3, GAPDH, CASP8, MMP1, VEGFA, EGFR, IGF1, MET, MMP3, HIF1A, CXCL12, CDKN2A, MYC, CASP3, PIK3CA, BIRC5, RB1, TP53

Column: 41598_2023_Article_50605.nxml--Receptor
Caption: (Fig. 10) and the basic information of the docking results is displayed in Table **3**  Information on the docking results of the significant moleculesCCND1GAPDHEGFRCXCR4CDKN2ABIRC5BCL2IL2MYCPTK2B
Genes (10): CDKN2A, GAPDH, BCL2, EGFR, CXCR4, PTK2B, IL2, CCND1, MYC, BIRC5
